Paper: PMC10637377
Gene lists read by software from the paper's tables and supplementary files (Rummagene). Names were converted to human gene symbols, whatever the organism studied; row order is not kept.

Column: Table_1.xlsx-Table_S1-Unnamed_1
Caption: cohorts, namely the FINRISK1997, FINRISK2002, and the Young Finns Cardiovascular Risk Study (YFS) ( **Supplementary Table S1**)  Click here for additional data file
Genes (23): CCL2 CCL27 CCL5 CCL7 CSF1 CSF3 CXCL1 CXCL9 HGF IL10 IL13 IL17A IL18 IL2 IL4 IL5 IL6 IL7 IL9 KITLG MIF TNFSF10 VEGFA

Column: Table_1.xlsx-Table_S5-Supplementary_Table_S5_The_causal_effects_of_the_circulating_cytokines_on_the_6_immune_skin_diseases_SNPs_reaching_P_5_10-8
Caption: cohorts, namely the FINRISK1997, FINRISK2002, and the Young Finns Cardiovascular Risk Study (YFS) ( **Supplementary Table S1**)  Click here for additional data file
Genes (15): CCL2 CCL27 CCL5 CSF1 CXCL9 HGF IL10 IL13 IL17A IL18 IL5 IL7 KITLG TNFSF10 VEGFA

Column: Table_1.xlsx-Table_S9-Supplementary_Table_S9_The_causal_effects_of_the_circulating_cytokines_on_the_6_immune_skin_diseases_SNPs_reaching_P_5_10-6; Table_1.xlsx-Table_S13-Unnamed_1
Caption: cohorts, namely the FINRISK1997, FINRISK2002, and the Young Finns Cardiovascular Risk Study (YFS) ( **Supplementary Table S1**)  Click here for additional data file
Genes (22): CCL2 CCL27 CCL5 CCL7 CSF1 CSF3 CXCL9 HGF IL10 IL13 IL17A IL18 IL2 IL4 IL5 IL6 IL7 IL9 KITLG MIF TNFSF10 VEGFA

Column: Table_1.xlsx-Table_S10-Supplementary_Table_S10_The_statistic_power_analyses_of_the_correlation_traits_p_5e-6
Caption: cohorts, namely the FINRISK1997, FINRISK2002, and the Young Finns Cardiovascular Risk Study (YFS) ( **Supplementary Table S1**)  Click here for additional data file
Genes (7): CCL2 CCL5 CXCL1 IL10 IL6 IL9 MIF
